Paper: PMC5985211
Source: Rummagene, which extracts columns of genes from supplementary tables. Genes are given as human symbols even where the study used another organism, and not in the table's order.

Column: v1.xml-Table_1-Gene
Genes (5): CYBA NCF1 NCF4 NCF2 CYBB
